Paper: PMC10318084
Gene lists read by software from the paper's tables and supplementary files (Rummagene). Names were converted to human gene symbols, whatever the organism studied; row order is not kept.

Column: 41467_2023_38234_MOESM1_ESM.pdf-2-Nearest_Gene
Caption: these fitness estimates and a description of the baseline characteristics of participants are reported elsewhere**1**  Supplementary Information
Genes (14): CACNA1C CCDC141 CWF19L2 GJA1 KANSL1 KIAA1755 MYH11 MYH6 PDE3A SCN10A SLC35F1 SNCAIP SVIL THRB

Column: 41467_2023_38234_MOESM1_ESM.pdf-59-GeneName
Caption: these fitness estimates and a description of the baseline characteristics of participants are reported elsewhere**1**  Supplementary Information
Genes (14): APOB CCN5 CD248 HS3ST4 MMP2 MST1 MXRA7 MYBPC1 MYL6B MYOC NPPB PLA2G7 SHBG VPS29
